Paper: PMC5654063
Gene lists read by software from the paper's tables and supplementary files (Rummagene). Names were converted to human gene symbols, whatever the organism studied; row order is not kept.

Column: 13059_2017_Article_1324.nxml--Substrate
Caption: the vicinity. In total, 23 substrates were analyzed with sites of editing ranging from 7–**1**  Conserved site selective editing in mammalsGluA2Gabra3GluA3FLNBHtrc2GluK2ADAR2Cyfip2GluK1BLCAPIGFBP7FLNANova1KCNA1PLCH2TMEM63BCCNIAzin1CopaGPATCH8NCSTNOSGEP
Genes (16): ADARB1, GRIK2, NCSTN, IGFBP7, GRIK1, CCNI, FLNA, OSGEP, GPATCH8, GRIA3, TMEM63B, PLCH2, GRIA2, FLNB, BLCAP, KCNA1
